Paper: PMC9229513
Gene lists read by software from the paper's tables and supplementary files (Rummagene). Names were converted to human gene symbols, whatever the organism studied; row order is not kept.

Column: 12957_2022_Article_2683.nxml--Genes
Caption: claudin 7 (CLDN7); growth arrest specific 2-like 3 (GAS2L3); galanin and GMAP prepropeptide (GAL); Zyg-**1**  Overall survival analysis results of differentially expressed genes in early-stage basal-like/triple-negative breast cancerTROAPCLDN7GAS2L3GALZYG11AUCK2ANLNPLPP1PGAM5GRHL2FAM83DHYLS1SLC7A5IL33CENPEYWHAZCOA7LIFRESPL1PARPBPTTC36DOCK6
Genes (22): ANLN, CENPE, CLDN7, COA7, DOCK6, ESPL1, GAL, GAS2L3, GRHL2, HYLS1, IL33, LIFR, PARPBP, PGAM5, PLPP1, SACK1D, SLC7A5, TROAP, TTC36, UCK2, YWHAZ, ZYG11A
